Paper: PMC7831882 (part 3 of 4)
Gene lists read by software from the paper's tables and supplementary files (Rummagene). Names were converted to human gene symbols, whatever the organism studied; row order is not kept.

Column: Table_2.XLSX-Upregulated_PCGs-gene_short_name
Caption: and Methods”. We totally identified 2050 upregulated and 385 downregulated PCGs (Figure 1C and **Supplementary Table 2**)  Click here for additional data file
Genes (2029): AAAS, AAMP, AARS1, AASDHPPT, AASS, ABAT, ABCC3, ABCD3, ABCF2, ABHD11, ABHD4, ABI2, ABITRAM, ABLIM1, ACAA2, ACADM, ACHE, ACOT8, ACP1, ACTL6A, ACTN1, ACTR10, ACTR6, ACYP1, ACYP2, ADAMTS9, ADCYAP1R1, ADD3, ADGRB2, ADGRG1, ADH5, ADM, ADRM1, AEBP1, AGGF1, AGK, AGPAT5, AGT, AGTRAP, AHCYL1, AHCYL2, AIF1L, AIMP1, AIMP2, AK1, AK2, AK3, AK4, AKAP12, AKAP9, AKIRIN1, AKR7A2, ALDH1L1, ALDH3A2, ALDH7A1, ALDH9A1, ALDOA, ALDOC, ALKBH2, ALKBH4, ANAPC11, ANAPC13, ANAPC5, ANK2, ANKIB1, ANP32E, ANXA1, ANXA2, AP1M1, AP1S1, AP1S2, AP2M1, AP4M1, APBA2, APC, APEX1, APLP1, APOO, APRT, APTX, AQP4, ARC, ARF4, ARF5, ARHGAP1, ARHGEF26, ARL1, ARL13B, ARL2BP, ARL4A, ARL6IP1, ARL6IP6, ARLN, ARMC10, ARMC8, ARNT2, ARPC1A, ARPC5L, ARPP19, ARRDC4, ASAP3, ASCL1, ASNS, ASNSD1, ASPH, ASRGL1, ATF7, ATG12, ATIC, ATN1, ATOX1, ATP1B2, ATP5F1A, ATP5F1B, ATP5F1D, ATP5IF1, ATP5MC1, ATP5MC2, ATP5MC3, ATP5ME, ATP5MF, ATP5MJ, ATP5MK, ATP5PB, ATP5PD, ATP5PF, ATP5PO, ATP6V0E2, ATP6V1D, ATP6V1F, ATP6V1G1, ATPAF1, ATRAID, ATXN10, AURKAIP1, AUTS2, AVIL, AVL9, AZIN1, B3GAT3, B9D1, BAALC, BABAM1, BAD, BANF1, BAZ1B, BBLN, BBOX1, BBS2, BCAN, BCAP29, BCAS2, BCCIP, BCHE, BCL6, BCL7B, BCS1L, BDH2, BET1, BEX3, BGN, BICD1, BLCAP, BLOC1S1, BLVRA, BLVRB, BMAL1, BMERB1, BNIP3, BNIP3L, BOC, BOD1, BOLA3, BPGM, BRAT1, BRIX1, BRK1, BSCL2, BSG, BTF3, BTF3L4, BTG3, BUD23, BUD31, BZW1, BZW2, C11orf24, C11orf58, C11orf96, C12orf57, C14orf119, C14orf132, C18orf32, C19orf53, C1QBP, C1R, C1RL, C1S, C1orf122, C1orf198, C1orf35, C1orf52, C2orf76, C6orf141, C6orf62, C8orf33, C9orf78, CA2, CACYBP, CADM1, CALD1, CALU, CAMK2D, CAMK2N1, CAMLG, CAMTA1, CANX, CAPN2, CAPRIN1, CAPZA2, CASP2, CAV1, CAVIN1, CBLL1, CBR1, CBS, CBX3, CBX5, CBY1, CCDC107, CCDC124, CCDC14, CCDC167, CCDC25, CCDC59, CCDC85B, CCM2, CCN1, CCN2, CCND2, CCNL2, CCT2, CCT3, CCT4, CCT5, CCT6A, CCT7, CCT8, CCZ1, CD151, CD320, CD44, CD59, CD63, CD9, CDC26, CDC34, CDCA7, CDCA7L, CDH11, CDH2, CDK14, CDK16, CDK2AP1, CDK2AP2, CDK4, CDK5, CDKN2A, CDKN2B, CDKN2C, CDS2, CEBPD, CEP15, CERS1, CETN2, CFAP20, CFAP298, CFAP36, CFAP68, CFL2, CGGBP1, CHCHD2, CHCHD3, CHI3L1, CHID1, CHL1, CHLSN, CHMP2A, CHMP5, CHN1, CHPF, CHPT1, CHST12, CHST2, CHTOP, CHURC1, CIAO1, CIAO2B, CIAPIN1, CIBAR1, CISD1, CKB, CKS1B, CKS2, CLDN12, CLDND1, CLIC4, CLIP2, CLIP3, CLNS1A, CLTB, CLU, CMC2, CMSS1, CNBP, CNIH4, CNN3, CNOT12, CNOT2, CNOT7, CNPY2, CNTNAP3B, COA1, COA3, COA4, COA5, COA6, COA8, COG4, COG5, COL1A2, COL4A2, COMMD2, COMMD4, COPB2, COPE, COPRS, COPS3, COPS4, COPS5, COPS6, COPS7A, COPS8, COPS9, COPZ1, COQ10B, COQ4, COQ9, CORO2B, COX16, COX20, COX5A, COX5B, COX6A1, COX6B1, COX6C, COX7A2, COX7B, COX7C, COX8A, COXFA4, CPE, CPNE3, CPSF4, CPT1C, CRAT, CRBN, CREB3, CREB5, CRIP2, CRISPLD1, CRLS1, CRMP1, CROT, CRY1, CRYAB, CRYZ, CRYZL1, CS, CSF1, CSNK2A1, CSRP2, CSTF3, CSTPP1, CTDSP2, CTNNA2, CTNNAL1, CTNND1, CTNND2, CTTN, CUEDC2, CUL1, CUTA, CWC15, CWC27, CXCL14, CXXC5, CYB5A, CYB5B, CYC1, CYCS, CYP51A1, CYREN, CYSTM1, CZIB, DAD1, DAG1, DALRD3, DAP3, DARS1, DBI, DBN1, DBNDD1, DCAF13, DCAKD, DCBLD2, DCLK2, DCTN2, DCTN3, DCTN6, DCTPP1, DCUN1D5, DDAH1, DDOST, DDRGK1, DDT, DDX1, DDX18, DDX23, DDX47, DDX56, DECR1, DEGS1, DENND2A, DENND2B, DENR, DEPP1, DERA, DFFA, DGUOK, DHPS, DHRSX, DIABLO, DIMT1, DKK3, DLC1, DLD, DLGAP4, DMAC1, DMAP1, DMD, DMTF1, DNAJA1, DNAJA3, DNAJB1, DNAJB6, DNAJB9, DNAJC19, DNAJC2, DNAJC8, DNALI1, DNPH1, DNTTIP1, DOCK7, DOK5, DPCD, DPF2, DPH7, DPM1, DPM2, DPM3, DPP6, DPY19L1, DPY30, DPYSL2, DPYSL3, DRAP1, DRC9, DROSHA, DST, DSTN, DTNA, DTYMK, DUSP12, DUT, DYNC1LI2, DYNC2I1, DYNC2I2, DYNLL1, DYNLRB1, DYNLT1, DYNLT2B, EBNA1BP2, ECE1, ECH1, ECHDC1, ECI1, ECI2, EDF1, EEF1AKMT1, EEF1E1, EEF2KMT, EFEMP1, EFEMP2, EFHC1, EFNA1, EFTUD2, EGFR, EGR1, EHBP1, EHD2, EI24, EID1, EIF1AX, EIF1B, EIF2AK1, EIF2B1, EIF2S1, EIF3B, EIF3G, EIF3I, EIF3M, EIF4A2, EIF4E2, EIF4G1, EIF4H, EIF5A, ELN, ELOB, ELOF1, ELOVL2, EMC2, EMC3, EMC4, EMC6, EMC7, EMC8, EMP1, EMP3, ENAH, ENO1, ENO2, ENOPH1, ENY2, EPAS1, EPCIP, EPDR1, EPRS1, ERAL1, ERG28, ERGIC2, ERGIC3, ERH, ERI3, ERLEC1, ERV3-1, ESD, ETFB, ETFRF1, ETV1, EXOC4, EXOSC8, EXTL2, F2R, F3, FAAP20, FABP5, FABP7, FADS2, FAHD2A, FAHD2B, FAM107A, FAM120B, FAM162A, FAM171B, FAM174A, FAM174C, FAM20C, FAM220A, FAM221A, FAM229B, FAM234A, FAM32A, FAM3C, FARSB, FASTK, FASTKD4, FBXO21, FBXO32, FDPS, FDX2, FERMT2, FEZ1, FGF1, FHL1, FIBIN, FIBP, FIGN, FIS1, FJX1, FKBP1A, FKBP2, FKBP3, FKBP9, FLAD1, FLNA, FLYWCH2, FMC1-LUC7L2, FNTA, FOXG1, FSCN3, FSTL1, FUNDC2, FXYD6, FXYD6-FXYD2, FYN, FZD3, G3BP1, G6PC3, GABARAPL2, GADD45A, GADD45GIP1, GALK1, GALNT11, GAMT, GANAB, GAP43, GAPDH, GART, GATAD1, GATD3, GATM, GBP1, GCSH, GDI1, GDPD2, GEM, GET1, GET3, GET4, GFAP, GFPT2, GGCT, GGH, GJA1, GLIS3, GLO1, GLT8D1, GMNN, GNA12, GNAI3, GNB2, GNG11, GNG12, GNG5, GNL3, GNPAT, GNPTG, GOLGA7, GOLIM4, GOLM1, GOLM2, GOLPH3, GON4L, GPHRA, GPI, GPM6A, GPM6B, GPN1, GPR137, GPR37, GPR37L1, GPR39, GPR75, GPRC5B, GPT2, GRAMD2B, GRHPR, GRSF1, GSTA4, GSTK1, GSTM3, GSTM4, GSTP1, GTF2A2, GTF2H2, GTF2H2C, GTF2I, GTF2IRD2, GTF2IRD2B, GTF3C6, GUK1, H1-2, H2AC6, H2AX, H2AZ1, H2AZ2, H2BC12, HACD3, HADHB, HAT1, HAX1, HBP1, HBS1L, HDAC3, HDDC2, HDGF, HDHD2, HEPACAM, HERC3, HES1, HES6, HEY1, HIBADH, HIGD1A, HIKESHI, HILPDA, HINT1, HINT2, HLTF, HMGB2, HMGN1, HMGN2, HMGN3, HMGN4, HMOX2, HNRNPC, HNRNPR, HOOK2, HOPX, HP1BP3, HPF1, HSBP1, HSD17B10, HSDL2, HSP90B1, HSPA2, HSPA5, HSPA8, HSPA9, HSPB1, HSPB6, HSPBP1, HSPD1, HSPE1, HSPE1-MOB4, HTATSF1, HTRA2, HYCC1, IARS1, ID1, ID3, ID4, IDH3B, IER3IP1, IFI27L1, IFI27L2, IFI44L, IFI6, IFRD1, IFRD2, IFT22, IFT38, IFT43, IFT52, IFT57, IFT81, IGDCC4, IGFBP2, IGFBP5, IGFBP7, IK, ILF2, ILK, IMMP1L, IMMP2L, IMP4, IMPA1, IMPDH2, INAFM1, ING3, INTS10, IP6K2, IPO9, IQCE, IQCJ-SCHIP1, IQCK, ISCA2, ITFG1, ITGA7, ITGB1BP1, ITGB3BP, ITGB4, ITGB8, ITM2C, ITPA, ITPRID2, JAGN1, JAKMIP2, JAM2, JAM3, JMJD8, JTB, JUN, KARS1, KAT7, KBTBD2, KCTD13, KCTD3, KDELR2, KEAP1, KGD4, KIAA1191, KIAA1958, KIF1B, KIF21A, KIF22, KIF9, KIFAP3, KLC1, KLF10, KLF9, KLHL7, KNOP1, KRIT1, KRT10, KRTCAP2, KXD1, L3HYPDH, LAGE3, LAMA5, LAMB2, LAMC1, LAMTOR1, LAMTOR2, LAMTOR3, LAMTOR4, LAMTOR5, LANCL2, LAPTM4A, LAPTM4B, LARS1, LDHA, LDHB, LDOC1, LGALS1, LGALS3, LGALS3BP, LHFPL6, LIFR, LIMA1, LIMCH1, LLPH, LMAN2, LMBR1, LMNA, LMO3, LMO4, LRATD1, LRIG1, LRRC14, LRRC23, LRRC8A, LRRCC1, LRRN3, LRWD1, LSAMP, LSM1, LSM10, LSM3, LSM4, LSM5, LSM6, LSM7, LTAP1, LTBP1, LTBP3, LUC7L, LUC7L2, LUC7L3, LYPD1, LYPLA1, LYPLAL1, LYRM1, LYRM2, MAD2L2, MAGED1, MAGED2, MAGED4B, MAGEF1, MAGI2, MALSU1, MANBAL, MAOB, MAP1A, MAP1B, MAP1LC3A, MAP1LC3B, MAP1LC3B2, MAP2, MAP2K2, MAP3K13, MAP4, MAP9, MAPK10, MAPK1IP1L, MAPK4, MAPT, MARCKSL1, MASP1, MATR3, MBOAT2, MCC, MCM4, MCM7, MCRS1, MDH1, MDH2, MDK, MEA1, MEAF6, MED10, MED19, MED8, MEIS2, METAP2, METRN, METTL1, METTL23, METTL26, METTL2B, METTL3, METTL5, METTL9, MFF, MGP, MGST1, MGST3, MICOS10, MICOS13, MICU2, MIEN1, MIF, MKLN1, MKRN1, MLC1, MLF1, MLF2, MLLT11, MLST8, MMADHC, MNS1, MOCS2, MORF4L2, MORN2, MOSPD3, MOXD1, MPC1, MPG, MPLKIP, MPV17, MRFAP1, MRFAP1L1, MRM2, MRPL11, MRPL13, MRPL15, MRPL16, MRPL17, MRPL18, MRPL19, MRPL20, MRPL21, MRPL22, MRPL23, MRPL24, MRPL27, MRPL28, MRPL3, MRPL32, MRPL33, MRPL36, MRPL37, MRPL39, MRPL4, MRPL42, MRPL43, MRPL47, MRPL50, MRPL51, MRPL52, MRPL53, MRPL55, MRPL57, MRPL9, MRPS10, MRPS11, MRPS12, MRPS14, MRPS15, MRPS17, MRPS18A, MRPS18C, MRPS2, MRPS21, MRPS23, MRPS24, MRPS25, MRPS26, MRPS28, MRPS30, MRPS33, MRPS34, MRPS35, MRPS6, MRPS7, MRTFB, MRTO4, MSANTD3, MSANTD4, MSI2, MSMO1, MSTO1, MT-ATP8, MT-CO1, MT-CO2, MT-CYB, MT-ND4L, MT-ND5, MT1E, MT1M, MT1X, MT2A, MT3, MTCH2, MTFR1L, MTHFD1, MTPN, MTRFR, MTSS2, MXD3, MYBPC1, MYC, MYEF2, MYL6B, MYO10, MZT2A, MZT2B, NAA10, NAA38, NABP2, NACA, NACAD, NADK2, NAE1, NAMPT, NAP1L4, NAPA, NARS1, NASP, NAT14, NAV2, NAXE, NCALD, NCAN, NCBP1, NCBP2, NCKAP1, NCSTN, NDFIP1, NDP, NDRG2, NDUFA1, NDUFA11, NDUFA12, NDUFA13, NDUFA2, NDUFA3, NDUFA5, NDUFA6, NDUFA7, NDUFA8, NDUFA9, NDUFAB1, NDUFAF1, NDUFAF3, NDUFAF8, NDUFB1, NDUFB10, NDUFB11, NDUFB2, NDUFB3, NDUFB4, NDUFB5, NDUFB6, NDUFB7, NDUFB9, NDUFC1, NDUFC2, NDUFS2, NDUFS3, NDUFS4, NDUFS5, NDUFS6, NDUFS7, NDUFS8, NDUFV1, NDUFV2, NEDD8, NEDD8-MDP1, NEK6, NELFCD, NENF, NES, NFIA, NFIB, NFIX, NGDN, NGRN, NHP2, NIFK, NIPSNAP2, NLRP1, NMB, NMD3, NME1, NME1-NME2, NME3, NME4, NMRAL1, NNAT, NNMT, NOB1, NOL3, NOL7, NONO, NOP16, NOP56, NOP58, NOVA1, NPAS3, NPDC1, NPM1, NR2E1, NR2F1, NR2F2, NRCAM, NREP, NRSN2, NSFL1C, NSL1, NSMCE1, NSMF, NSUN5, NT5C3A, NTMT1, NTPCR, NTRK2, NUB1, NUBP2, NUCB2, NUDC, NUDCD2, NUDCD3, NUDT1, NUDT16L1, NUDT21, NUDT4, NUMBL, NUP107, NUP205, NUP42, NUPR1, NUTF2, NXT1, OAZ2, OBSL1, OCIAD1, OCIAD2, ODC1, OFD1, OGDH, OLA1, OLFM2, ORC5, OSBPL6, OSMR, OST4, P4HTM, PA2G4, PAFAH1B3, PAGR1, PAICS, PAIP1, PAIP2, PALLD, PAM, PAM16, PAQR4, PARP1, PARP6, PAX6, PAXBP1, PAXX, PBX1, PBXIP1, PCBP4, PCCB, PCDH17, PCID2, PCMT1, PCNA, PCNP, PCOLCE, PCSK1N, PDAP1, PDCD5, PDCD6, PDE6D, PDHB, PDIA3, PDIA4, PDIA6, PDLIM1, PDLIM3, PDLIM4, PDLIM5, PDPN, PDZD11, PEA15, PEBP1, PEF1, PEG10, PEMT, PET100, PEX10, PEX2, PFDN2, PFKM, PFN2, PGAM1, PGAM2, PGK1, PGLS, PGM1, PGM2L1, PGRMC1, PHAX, PHB1, PHB2, PHC3, PHF14, PHGDH, PHLDA3, PHPT1, PHYHIPL, PIAS2, PIGT, PIN1, PINK1, PIP4P2, PIPOX, PITHD1, PJA2, PKIA, PKIG, PKM, PKMYT1, PLAAT4, PLCE1, PLCG1, PLEKHB1, PLEKHJ1, PLGRKT, PLOD2, PLOD3, PLP2, PLPP3, PLRG1, PLS3, PMF1, PMP2, PMP22, PMPCA, PMPCB, PMS2, PMVK, PNKD, PNMA1, PNMA2, PNPLA8, POLD2, POLDIP2, POLE3, POLE4, POLR2E, POLR2F, POLR2G, POLR2H, POLR2I, POLR2J, POLR2J3, POLR2K, POLR2L, POLR2M, POM121, POM121C, POMGNT1, POMGNT2, POMZP3, PON2, POP4, POP5, POP7, POR, POT1, POU3F2, PPA2, PPIA, PPIB, PPIE, PPIL1, PPM1G, PPME1, PPP1CB, PPP1R12A, PPP1R14B, PPP1R16A, PPP1R35, PPP2CA, PPP2CB, PPP2R1A, PPP2R2B, PPP4C, PRAF2, PRCC, PRCP, PRDX1, PRDX2, PRDX3, PRDX4, PRDX5, PRDX6, PRELID1, PRELID3B, PRICKLE4, PRKDC, PRKRA, PRKRIP1, PRMT1, PRMT2, PRMT5, PROS1, PRPF3, PRR4, PRRT2, PRRX1, PRUNE2, PRXL2A, PSAT1, PSD2, PSENEN, PSIP1, PSMA1, PSMA2, PSMA3, PSMA4, PSMA5, PSMA7, PSMB1, PSMB2, PSMB3, PSMB4, PSMB5, PSMB6, PSMB7, PSMC2, PSMC3, PSMC4, PSMC5, PSMD1, PSMD10, PSMD11, PSMD13, PSMD14, PSMD2, PSMD4, PSMD6, PSMD7, PSMD8, PSMD9, PSME2, PSME3, PSME3IP1, PSMF1, PSMG2, PSMG3, PSPH, PSRC1, PTCD1, PTGES3, PTK2, PTMS, PTN, PTOV1, PTPMT1, PTPN12, PTPRA, PTPRF, PTPRZ1, PTS, PTTG1, PTTG1IP, PUF60, PWP1, PXMP2, PXYLP1, PYCR2, PYGO2, PYURF, QTRT1, R3HCC1, RAB11B, RAB13, RAB2A, RAB34, RAB3GAP2, RAB3IP, RAB4A, RAB5A, RAB5IF, RAB6A, RAB7A, RAB9A, RABAC1, RABEPK, RAD23A, RAE1, RALA, RALBP1, RAMP1, RAN, RANBP1, RARRES2, RASD1, RBBP4, RBBP7, RBBP8, RBIS, RBM28, RBM34, RBM4, RBM8A, RBMX, RBP1, RCAN1, RCC1L, RCN1, RCN2, RDH5, RDX, REEP5, REPIN1, REPS1, RER1, REXO2, RFC2, RFC4, RFK, RFX3, RFX4, RFXANK, RGMA, RGMB, RHBDD2, RHEB, RHOBTB3, RHOC, RHOJ, RIDA, RIMKLB, RIMOC1, RMDN3, RMND5B, RND2, RND3, RNF138, RNF180, RNF181, RNF187, RNF19A, RNF24, RNPS1, RO60, ROBO3, ROM1, ROMO1, RORA, RP9, RPA2, RPA3, RPAIN, RPL22L1, RPL26L1, RPL35A, RPL36, RPL7L1, RPN2, RPRD1A, RPS15, RPS19BP1, RPS27L, RPS5, RRAGA, RRM1, RSF1, RSL1D1, RSL24D1, RSRC2, RSRP1, RTF1, RTF2, RTL8A, RTL8B, RTL8C, RTN3, RTRAF, RUVBL1, RUVBL2, RXYLT1, S100A10, S100A13, S100A16, S100A6, S100B, S1PR1, SAE1, SALL1, SALL2, SAP18, SAR1B, SARAF, SARNP, SAT2, SBDS, SCAND1, SCARA3, SCCPDH, SCD5, SCG2, SCG5, SCOC, SCP2, SCRG1, SCRN1, SDC3, SDHAF3, SDHB, SDHD, SDR39U1, SEC11C, SEC13, SEC22C, SEC61A1, SEC61B, SEC61G, SEC62, SELENOH, SELENOK, SELENOP, SELENOT, SELENOW, SEMA6A, SEMA6D, SERBP1, SERF1B, SERPINE2, SERPING1, SERPINH1, SF3B2, SF3B3, SF3B4, SF3B5, SF3B6, SFRP4, SFXN1, SFXN5, SGCB, SGCE, SH3BGR, SHARPIN, SHC1, SHISA4, SHISA5, SHMT2, SIGMAR1, SIKE1, SIVA1, SKA2, SKIC8, SKP1, SLC16A1, SLC18B1, SLC1A2, SLC1A3, SLC20A2, SLC22A17, SLC25A18, SLC25A3, SLC25A4, SLC2A1, SLC35A4, SLC35B1, SLC37A3, SLC39A1, SLC39A14, SLC39A3, SLC3A2, SLC44A2, SLC4A2, SLC6A9, SMAD1, SMAD5, SMARCA1, SMARCD1, SMARCD3, SMC3, SMC5, SMIM11, SMIM19, SMIM20, SMIM29, SMIM7, SMN2, SMOX, SMPD4, SMYD2, SNAP47, SNAPC5, SNAPIN, SND1, SNRNP200, SNRNP25, SNRNP27, SNRNP40, SNRPA1, SNRPB, SNRPC, SNRPD1, SNRPD2, SNRPD3, SNRPE, SNRPF, SNRPG, SNRPN, SNTA1, SNU13, SNX10, SNX3, SOD1, SORBS1, SOX2, SOX4, SOX9, SPACDR, SPAG16, SPARC, SPARCL1, SPATS2L, SPCS1, SPCS2, SPDYE3, SPEG, SPIN1, SPRED2, SPRY2, SPTAN1, SPTBN1, SQSTM1, SREK1, SRI, SRM, SRP14, SRP19, SRP9, SRPK2, SRPRB, SRR, SRRT, SRSF1, SRSF11, SRSF9, SS18, SSB, SSBP1, SSBP2, SSBP4, SSNA1, SSR2, SSR3, SSR4, SSU72, ST7, STARD3NL, STARD7, STAT1, STIP1, STK25, STMN1, STMP1, STOML2, STRADB, STRAP, STT3A, STUB1, STYXL1, SUB1, SUMF2, SUMO1, SUMO2, SUN1, SUPT16H, SWI5, SYBU, SYNC, SYPL1, SYT11, SYVN1, TADA1, TADA3, TAF12, TAF13, TAF6, TAF7, TAF9, TAGLN, TAGLN2, TANK, TARDBP, TARS1, TATDN1, TAX1BP1, TBCA, TBCB, TBL2, TCAF1, TCEA1, TCEA2, TCEAL2, TCEAL4, TCEAL9, TCF4, TCP1, TCTA, TCTN1, TEAD1, TECR, TERF2IP, TEX264, TFG, TFPI, TGFB1I1, TGFB2, THAP5, THBS2, THBS3, THRA, THUMPD3, THYN1, TIA1, TIMM13, TIMM17A, TIMM21, TIMM44, TIMM50, TIMM8B, TIMMDC1, TIMP1, TIPARP, TJP1, TJP2, TLE1, TLE5, TLK1, TM2D1, TM4SF1, TM9SF1, TMA7, TMBIM4, TMBIM6, TMCO1, TMED10, TMED2, TMED4, TMEM106B, TMEM106C, TMEM11, TMEM126A, TMEM126B, TMEM128, TMEM132A, TMEM147, TMEM14A, TMEM14B, TMEM14C, TMEM158, TMEM167A, TMEM179B, TMEM183A, TMEM203, TMEM205, TMEM208, TMEM209, TMEM218, TMEM222, TMEM223, TMEM229A, TMEM230, TMEM231, TMEM237, TMEM248, TMEM255A, TMEM258, TMEM263, TMEM50B, TMEM54, TMEM59, TMEM59L, TMEM60, TMEM67, TMEM69, TMEM87A, TMEM9, TMEM9B, TMT1B, TMUB1, TMX1, TMX2, TMX4, TNC, TNFRSF12A, TNFRSF19, TNFRSF1A, TNPO3, TNS1, TOMM5, TOMM7, TOR1A, TPGS2, TPI1, TPPP3, TPR, TPRKB, TPST1, TRAP1, TRAPPC2L, TRAPPC5, TRIAP1, TRIB2, TRIM24, TRIM47, TRIM69, TRIM9, TRIP6, TRIR, TRMT10C, TRMT112, TRO, TRPT1, TRUB2, TSC22D1, TSC22D4, TSEN15, TSEN34, TSFM, TSG101, TSLIG1, TSN, TSPAN13, TSPAN3, TSPAN31, TSPAN6, TSPAN7, TSPYL4, TSR3, TSTD1, TTC1, TTC3, TTYH1, TUBA1A, TUBA1B, TUBA1C, TUBB2A, TUBB2B, TUBB3, TUBB4B, TUBB6, TUBG1, TUBG2, TUFM, TUSC1, TWF1, TXN, TXN2, TXNDC12, TXNDC17, TXNL1, TXNL4A, TYMS, TYW1, U2SURP, UAP1, UBA3, UBB, UBE2D4, UBE2E3, UBE2G2, UBE2H, UBE2J2, UBE2L6, UBE2M, UBE2N, UBE2S, UBL4A, UBL5, UBR7, UBXN4, UCHL1, UCHL5, UFC1, UNC50, UNG, UPF3A, UQCC2, UQCC4, UQCC5, UQCR10, UQCR11, UQCRC1, UQCRH, UQCRQ, URGCP-MRPS24, UROD, USP1, USP14, UTP11, VAPA, VAT1, VBP1, VCAN, VDAC1, VDAC3, VEZF1, VGLL4, VIM, VOPP1, VPS25, VPS29, VPS41, VPS45, VPS4A, VPS72, VTA1, WASF3, WASHC3, WASL, WDR12, WDR13, WDR41, WDR45, WDR54, WDR83OS, WEE1, WLS, WSB2, WTAP, WWTR1, XPO1, XPOT, XPR1, XRCC5, YAE1, YAF2, YARS1, YBEY, YIF1A, YIPF3, YJEFN3, YKT6, YTHDF2, YWHAE, YWHAQ, YWHAZ, ZBED11, ZBTB20, ZC3H15, ZC3HC1, ZCCHC17, ZCRB1, ZDHHC4, ZDHHC9, ZEB1, ZFAND2A, ZFAND5, ZFAND6, ZFP36L1, ZFPL1, ZFR, ZFTRAF1, ZFYVE21, ZHX3, ZKSCAN1, ZNF138, ZNF226, ZNF24, ZNF3, ZNF302, ZNF462, ZNF521, ZNF532, ZNF664, ZNF677, ZNF680, ZNF706, ZNF875, ZNF880, ZNHIT1, ZRANB2, ZSCAN18

Column: Table_2.XLSX-Downregulated_PCGs-Ensembl_ID
Caption: and Methods”. We totally identified 2050 upregulated and 385 downregulated PCGs (Figure 1C and **Supplementary Table 2**)  Click here for additional data file
Genes (380): A2M, ABL2, ABR, ACTR2, ADGRE2, ADPGK, AKAP13, ALCAM, ALDH2, AMPD2, ANXA11, AP1B1, APOD, APOE, ARAP1, ARHGAP24, ARHGAP26, ARHGAP27, ARHGAP4, ARID5A, ARPC1B, ARPC2, ARRB2, ASAH1, ATF4, ATP1B3, ATP6V1B2, AXL, B2M, B3GNT5, B4GALT1, BASP1, BEST1, BHLHE41, BIN1, BMP2K, BTG1, C3, C5AR1, CAPG, CAPZB, CCND1, CD302, CD37, CD68, CD74, CD81, CD83, CDKN1A, CEBPB, CELF2, CFLAR, CHST11, CHSY1, CIITA, CLEC2B, CLN8, CMTM6, CMTM7, CNPY3, COLGALT1, CORO7, COTL1, CPM, CPVL, CREG1, CREM, CSF3R, CSNK1D, CTDSP1, CTSB, CTSC, CTSD, CTSL, CTSS, CTTNBP2NL, CXCL16, CXCL8, CXCR4, CYRIA, CYRIB, CYTH1, DAB2, DAGLB, DDX3Y, DENND3, DENND4B, DGKA, DHRS3, DHRS7, DNM2, DOCK10, DOCK4, DSE, DUSP1, DUSP23, DUSP6, EGR2, EGR3, EHBP1L1, EHD4, EIF4A1, ELF1, ELL2, ELMO1, EML4, ENTPD1, EPB41L2, EVL, F13A1, FAM107B, FCGRT, FGD4, FKBP5, FMN1, FMNL3, FNIP2, FRMD4A, FRMD4B, FTH1, FTL, G0S2, GAA, GABARAPL1, GAK, GAS6, GBP2, GGA1, GGA2, GK, GLA, GNA13, GNG7, GPNMB, GPX1, GRB2, GRN, GSN, GSTO1, GYPC, HAMP, HAVCR2, HBEGF, HLA-DRB5, HMOX1, HSD17B11, HTRA1, ICOSLG, IFI30, IFITM10, IFITM2, IFNGR1, IGSF21, IGSF6, IL13RA1, IL17RA, IL6R, IRAK2, IRAK3, ITM2B, ITSN2, JDP2, JMJD1C, KCNMA1, KCTD12, KDM6B, KLF2, KLF4, KLF6, KLHL6, LAIR1, LDLRAD4, LGMN, LHFPL2, LILRB3, LIMD2, LIMS1, LIPA, LITAF, LPAR6, LPXN, LRRFIP1, LSP1, LTBR, LY96, LYN, LYZ, MAF, MAFB, MAN2B1, MANBA, MAP2K3, MAP3K8, MBNL1, MBP, MCL1, MEF2A, MEF2C, MERTK, METRNL, MFSD1, MGAT1, MGAT4A, MICAL1, MIS18BP1, MKNK1, MLXIP, MLXIPL, MMP19, MPP1, MS4A6A, MTSS1, MYO9B, NABP1, NAGA, NAGK, NFATC1, NFKB1, NFKBID, NINJ1, NPC1, NPC2, NPIPB11, NPIPB13, NPIPB4, NPIPB5, NPL, NR4A1, NR4A2, NR4A3, OGFRL1, OMG, OSTF1, P2RX4, P2RX7, PABPC1, PABPC4, PADI2, PAG1, PDK4, PELI1, PER1, PILRA, PIM3, PIP4K2A, PLAUR, PLEKHO1, PLEKHO2, PLIN2, PLK3, PLLP, PLXDC2, PNP, PPIF, PPP1R15A, PRDM1, PREX1, PRKAG2, PSAP, PTGDS, PTK2B, PTPN1, PTPN18, PTPN7, PTPRE, RANBP2, RAPGEF1, RASGRP3, RB1, RBM47, RBPJ, REL, RGCC, RGPD5, RGS19, RGS2, RHBDF2, RHOG, RHOQ, RIN2, RNASE2, RNASET2, RNF130, RNF149, RNF213, RPL21, RPL9, RPS11, RPS24, RPS3, RPS4Y1, RUNX1, S100A11, SAMHD1, SAT1, SCAMP2, SCIMP, SCPEP1, SERPINB1, SERPINB9, SERPINF1, SFMBT2, SGK1, SH2B3, SH3BGRL3, SH3KBP1, SHTN1, SIRAL2, SLC11A1, SLC15A3, SLC16A10, SLC16A3, SLC25A19, SLC29A1, SLC2A5, SLC31A2, SLC43A2, SLC7A5, SLC7A7, SMAP2, SNX9, SOCS6, SORL1, SP100, SPHK1, SPP1, SPTLC2, SRRM2, SSH2, ST3GAL1, ST6GAL1, STAT6, STK10, STK4, STOM, STX4, SULF2, SUSD6, SYNGR2, TACC1, TCF25, TCIRG1, TES, TET2, TFRC, TGFBI, TGFBR1, TIMP2, TLN1, TMC6, TMEM176B, TMEM52B, TNFAIP2, TNFAIP3, TNFRSF14, TNFSF12, TNFSF13, TNS3, TOM1, TPM3, TPT1, TRABD, TREM1, TRIB1, TSC22D3, TSPAN14, TSPO, TUT7, TYMP, UCP2, USP15, USP36, VASH1, VSIR, WDR91, WIPF1, WIPI1, YWHAH, ZEB2, ZNF331

Column: Table_2.XLSX-Downregulated_PCGs-gene_short_name
Caption: and Methods”. We totally identified 2050 upregulated and 385 downregulated PCGs (Figure 1C and **Supplementary Table 2**)  Click here for additional data file
Genes (382): A2M, ABL2, ABR, ACTR2, ADGRE2, ADPGK, AKAP13, ALCAM, ALDH2, AMPD2, ANXA11, AP1B1, APOD, APOE, ARAP1, ARHGAP24, ARHGAP26, ARHGAP27, ARHGAP4, ARID5A, ARPC1B, ARPC2, ARRB2, ASAH1, ATF4, ATP1B3, ATP6V1B2, AXL, B2M, B3GNT5, B4GALT1, BASP1, BEST1, BHLHE41, BIN1, BMP2K, BTG1, C3, C5AR1, CAPG, CAPZB, CCND1, CD302, CD37, CD68, CD74, CD81, CD83, CDKN1A, CEBPB, CELF2, CFLAR, CHST11, CHSY1, CIITA, CLEC2B, CLN8, CMTM6, CMTM7, CNPY3, COLGALT1, CORO7, COTL1, CPM, CPVL, CREG1, CREM, CSF3R, CSNK1D, CTDSP1, CTSB, CTSC, CTSD, CTSL, CTSS, CTTNBP2NL, CXCL16, CXCL8, CXCR4, CYFIP1, CYRIA, CYRIB, CYTH1, DAB2, DAGLB, DDX3Y, DENND3, DENND4B, DGKA, DHRS3, DHRS7, DNM2, DOCK10, DOCK4, DSE, DUSP1, DUSP23, DUSP6, EGR2, EGR3, EHBP1L1, EHD4, EIF4A1, ELF1, ELL2, ELMO1, EML4, ENTPD1, EPB41L2, EVL, F13A1, FAM107B, FCGRT, FGD4, FKBP5, FMN1, FMNL3, FNIP2, FRMD4A, FRMD4B, FTH1, FTL, G0S2, GAA, GABARAPL1, GAK, GAS6, GBP2, GGA1, GGA2, GK, GLA, GNA13, GNG7, GPNMB, GPX1, GRB2, GRN, GSN, GSTO1, GYPC, HAMP, HAVCR2, HBEGF, HLA-DRB5, HMOX1, HSD17B11, HTRA1, ICOSLG, IFI30, IFITM10, IFITM2, IFNGR1, IGSF21, IGSF6, IL13RA1, IL17RA, IL6R, IRAK2, IRAK3, ITM2B, ITSN2, JDP2, JMJD1C, KCNMA1, KCTD12, KDM6B, KLF2, KLF4, KLF6, KLHL6, LAIR1, LDLRAD4, LGMN, LHFPL2, LILRB3, LIMD2, LIMS1, LIPA, LITAF, LPAR6, LPXN, LRRFIP1, LSP1, LTBR, LY96, LYN, LYZ, MAF, MAFB, MAN2B1, MANBA, MAP2K3, MAP3K8, MBNL1, MBP, MCL1, MEF2A, MEF2C, MERTK, METRNL, MFSD1, MGAT1, MGAT4A, MICAL1, MIS18BP1, MKNK1, MLXIP, MLXIPL, MMP19, MPP1, MS4A6A, MTSS1, MYO9B, NABP1, NAGA, NAGK, NFATC1, NFKB1, NFKBID, NINJ1, NPC1, NPC2, NPIPB11, NPIPB4, NPIPB5, NPL, NR4A1, NR4A2, NR4A3, OGFRL1, OMG, OSTF1, P2RX4, P2RX7, PABPC1, PABPC4, PADI2, PAG1, PDK4, PELI1, PER1, PILRA, PIM3, PIP4K2A, PLAUR, PLEKHO1, PLEKHO2, PLIN2, PLK3, PLLP, PLXDC2, PNP, PPIF, PPP1R15A, PRDM1, PREX1, PRKAG2, PSAP, PTGDS, PTK2B, PTPN1, PTPN18, PTPN7, PTPRE, RANBP2, RAPGEF1, RASGRP3, RB1, RBM47, RBPJ, REL, RGCC, RGPD5, RGS19, RGS2, RHBDF2, RHOG, RHOQ, RIN2, RNASE2, RNASET2, RNF130, RNF149, RNF213, RPL21, RPL9, RPS11, RPS24, RPS3, RPS4Y1, RUNX1, S100A11, SAMHD1, SAT1, SCAMP2, SCIMP, SCO2, SCPEP1, SERPINB1, SERPINB9, SERPINF1, SFMBT2, SGK1, SH2B3, SH3BGRL3, SH3KBP1, SHTN1, SIRAL2, SLC11A1, SLC15A3, SLC16A10, SLC16A3, SLC25A19, SLC29A1, SLC2A5, SLC31A2, SLC43A2, SLC7A5, SLC7A7, SMAP2, SNX9, SOCS6, SORL1, SP100, SPHK1, SPP1, SPTLC2, SRGAP2, SRRM2, SSH2, ST3GAL1, ST6GAL1, STAT6, STK10, STK4, STOM, STX4, SULF2, SUSD6, SYNGR2, TACC1, TCF25, TCIRG1, TES, TET2, TFRC, TGFBI, TGFBR1, TIMP2, TLN1, TMC6, TMEM176B, TMEM52B, TNFAIP2, TNFAIP3, TNFRSF14, TNFSF12, TNFSF13, TNS3, TOM1, TPM3, TPT1, TRABD, TREM1, TRIB1, TSC22D3, TSPAN14, TSPO, TUT7, TYMP, UCP2, USP15, USP36, VASH1, VSIR, WDR91, WIPF1, WIPI1, YWHAH, ZEB2, ZNF331
